Paper: PMC9007519
Source: Rummagene, which extracts columns of genes from supplementary tables. Genes are given as human symbols even where the study used another organism, and not in the table's order.

Column: fonc-12-854596.nxml--Target
Caption: hub targets may account for the crucial therapeutic effects of HMMCR on NSCLC ( **Table 2**)  Sixty-two hub targets of HMMCR for NSCLCMAP2K1CDC42HDAC1PRKCAPRKCZARCCND1RPS6KB1HIF1ARAF1ITGAVSFNITGB1ITGB3ABL1PPP2CAIL6TNFRXRANCOR2
Genes (21): AKT1, EGFR, FYN, GRB2, HRAS, HSP90AA1, IL2, LCK, LYN, MAPK1, MAPK14, MAPK3, PIK3CA, PIK3R1, PTK2, PTPN11, RAC1, RELA, RHOA, SRC, STAT3

Column: fonc-12-854596.nxml--Target_1
Genes (21): CREBBP, CTNNB1, EP300, ESR1, FOS, JAK1, JAK2, JUN, MAPK8, MYC, NFKBIA, NR3C1, NRAS, PRKCD, PTK2B, STAT1, STAT5A, STAT5B, SYK, TP53, VEGFA

Column: fonc-12-854596.nxml--Target_2
Genes (20): ABL1, AR, CCND1, CDC42, HDAC1, HIF1A, IL6, ITGAV, ITGB1, ITGB3, MAP2K1, NCOR2, PPP2CA, PRKCA, PRKCZ, RAF1, RPS6KB1, RXRA, SFN, TNF

Column: Table_3.xlsx-Sheet1-AAK1
Caption: the rest of 153 compounds, and we obtained 1,255 after removing duplicate targets ( **Supplementary Table S3**)  Click here for additional data file
Genes (1249): ABAT, ABCB1, ABCB11, ABCC1, ABCC8, ABCC9, ABCG2, ABL1, ACACA, ACACB, ACE, ACE2, ACER2, ACHE, ACLY, ACP1, ACP3, ADA, ADAM10, ADAM17, ADAM9, ADAMTS5, ADCY1, ADCY10, ADCY5, ADH1A, ADH1B, ADH1C, ADH4, ADH7, ADK, ADORA1, ADORA2A, ADORA2B, ADORA3, ADRA1A, ADRA1B, ADRA1D, ADRA2A, ADRA2B, ADRA2C, ADRB1, ADRB2, ADRB3, ADSS2, AGL, AGTR1, AGTR2, AHCY, AHCYL1, AHR, AKR1A1, AKR1B1, AKR1B10, AKR1C1, AKR1C2, AKR1C3, AKR1C4, AKT1, AKT2, ALB, ALDH1A1, ALDH2, ALDH3A1, ALDH5A1, ALK, ALOX12, ALOX15, ALOX5, ALOX5AP, ALPG, ALPL, AMD1, AMDHD2, AMPD1, AMPD2, AMPD3, AMY1A, AMY2A, ANPEP, AOC1, AOC3, APEX1, APH1A, APH1B, APP, AR, ARG1, ASAH1, ASF1A, ASNS, ATIC, ATP12A, ATP1A1, ATP2A1, ATP4B, ATR, AURKA, AURKB, AURKC, AVPR1A, AVPR2, AXL, B4GALT1, BACE1, BACE2, BAD, BBOX1, BCAT2, BCHE, BCL2, BCL2A1, BCL2L1, BDKRB1, BDKRB2, BHMT, BIRC2, BIRC3, BIRC5, BMP2K, BRAF, BRD2, BRD3, BRD4, BRD9, BRS3, BTK, C1R, C3AR1, C5AR1, CA1, CA12, CA13, CA14, CA2, CA3, CA4, CA5A, CA5B, CA6, CA7, CA9, CACNA1B, CACNA1C, CACNA2D1, CAD, CALM1, CAMK1, CAMK1D, CAMK1G, CAMK2B, CAMK2D, CAMKK1, CAMKK2, CAPN1, CAPN2, CARM1, CASP1, CASP2, CASP3, CASP4, CASP6, CASP7, CASP8, CASP9, CASR, CBFB, CBR1, CBX7, CCKAR, CCKBR, CCNA1, CCNA2, CCNB1, CCNB2, CCNB3, CCNC, CCND1, CCNE1, CCNE2, CCR1, CCR2, CCR3, CCR4, CCR5, CCR8, CCR9, CD22, CD274, CD38, CD81, CDA, CDC25A, CDC25B, CDC25C, CDC42, CDC45, CDC7, CDK1, CDK16, CDK2, CDK4, CDK5, CDK5R1, CDK6, CDK7, CDK9, CEL, CES1, CES2, CFB, CFTR, CHAT, CHEK1, CHEK2, CHIA, CHKA, CHRM1, CHRM2, CHRM3, CHRM4, CHRM5, CHRNA3, CHRNA4, CHRNA7, CHRNB1, CHRNB2, CHRNB4, CHRND, CHUK, CISD1, CLK1, CLK2, CLK4, CMA1, CNOT7, CNR1, CNR2, COMT, CPA1, CPA3, CPB1, CPB2, CPN1, CPT1A, CPT1B, CPT2, CREBBP, CRHR1, CSF1R, CSNK1A1, CSNK1D, CSNK1E, CSNK1G1, CSNK2A1, CSNK2A2, CTBP2, CTNNB1, CTRB1, CTRC, CTSA, CTSB, CTSC, CTSD, CTSE, CTSF, CTSG, CTSH, CTSK, CTSL, CTSS, CTSV, CXCL8, CXCR1, CXCR2, CXCR3, CYP11B1, CYP11B2, CYP17A1, CYP19A1, CYP1A1, CYP1A2, CYP1B1, CYP24A1, CYP26A1, CYP26B1, CYP2A6, CYP2C19, CYP2C9, CYP2D6, CYP3A4, CYP51A1, DAGLA, DAO, DAPK1, DAPK2, DAPK3, DBF4, DBH, DCTPP1, DDAH1, DDO, DGAT1, DHCR7, DHFR, DHODH, DLG4, DNM1, DNMT1, DNMT3A, DNMT3B, DNMT3L, DNPEP, DNPH1, DOT1L, DPP4, DPP7, DPP8, DPP9, DPYD, DRD1, DRD2, DRD3, DRD4, DRD5, DTYMK, DUSP1, DUSP3, DUT, DYRK1A, DYRK1B, DYRK2, DYRK3, DYRK4, EBP, ECE1, ECE2, EDNRA, EDNRB, EEF2K, EGFR, EGLN1, EGLN2, EGLN3, EHMT1, EHMT2, EIF2AK1, EIF2AK2, EIF2AK3, EIF4A1, EIF4E, EIF4H, ELANE, ELAVL1, ENPEP, ENPP1, ENPP2, ENTPD2, EP300, EPAS1, EPHA1, EPHA2, EPHA3, EPHA4, EPHA5, EPHA6, EPHA7, EPHA8, EPHB1, EPHB2, EPHB3, EPHB4, EPHB6, EPHX1, EPHX2, ERAP2, ERBB2, ERCC5, ERN1, ESR1, ESR2, ESRRA, ESRRB, ESRRG, EZH1, EZH2, EZR, F10, F11, F13A1, F2, F2RL1, F3, F7, F9, FAAH, FABP1, FABP2, FABP3, FABP4, FABP5, FADS1, FAP, FASN, FBP1, FDFT1, FDPS, FEN1, FFAR1, FFAR4, FGF1, FGF2, FGFR1, FGFR3, FHIT, FKBP1A, FLT1, FLT3, FLT4, FN1, FNTA, FNTB, FOLH1, FOS, FPGS, FPR1, FPR2, FTO, FUCA1, FUCA2, FURIN, FUT4, FUT6, FUT7, FYN, G6PD, GAA, GABBR1, GABBR2, GABRA1, GABRA2, GABRA3, GABRA5, GABRA6, GABRB2, GABRG2, GABRR1, GAK, GALK1, GANAB, GANC, GAPDH, GART, GBA1, GBA2, GCGR, GCK, GCLC, GDA, GFPT1, GGH, GGPS1, GHSR, GIPR, GLA, GLB1, GLI1, GLI2, GLO1, GLP1R, GLRA1, GLRA2, GLS, GLUL, GNPAT, GNRHR, GPBAR1, GPR119, GPR139, GPR17, GPR174, GPR34, GPR35, GPR55, GPR84, GRB2, GRIA1, GRIA2, GRIA4, GRIK1, GRIK2, GRIK3, GRIK5, GRIN1, GRIN2A, GRIN2B, GRK1, GRK2, GRK6, GRM1, GRM2, GRM3, GRM4, GRM5, GRM6, GRM7, GRM8, GSK3A, GSK3B, GSR, GSTA1, GSTK1, GSTM2, GSTP1, GUSB, GZMB, HAAO, HAO1, HAO2, HASPIN, HCAR2, HCAR3, HCK, HCRTR1, HCRTR2, HDAC1, HDAC10, HDAC11, HDAC2, HDAC3, HDAC4, HDAC5, HDAC6, HDAC7, HDAC8, HDAC9, HEXA, HEXB, HGFAC, HIF1A, HIF1AN, HK1, HK2, HLA-A, HLA-DRB3, HLCS, HMGCR, HMOX1, HNF4A, HPGD, HPGDS, HPRT1, HPSE, HRAS, HRH1, HRH2, HRH3, HRH4, HSD11B1, HSD11B2, HSD17B1, HSD17B14, HSD17B2, HSD17B3, HSD17B7, HSP90AA1, HSP90AB1, HSP90B1, HSPA1A, HSPA5, HSPA8, HTR1A, HTR1B, HTR1D, HTR1E, HTR2A, HTR2B, HTR2C, HTR3A, HTR4, HTR5A, HTR6, HTR7, HTT, IARS1, ICAM1, ICMT, IDE, IDO1, IGF1R, IGF2R, IGFBP1, IGFBP2, IGFBP3, IGFBP4, IGFBP5, IGFBP6, IKBKB, IKBKE, IKBKG, IL1B, IL2, IL6, ILK, IMPDH1, IMPDH2, INMT, INSR, IRAK4, ITGA2B, ITGA4, ITGA5, ITGAL, ITGAV, ITGB1, ITGB3, ITGB5, ITGB6, ITGB7, ITK, JAK1, JAK2, JAK3, JMJD1C, JUN, KAT2B, KCNA1, KCNA3, KCNA4, KCNA5, KCNE1, KCNH2, KCNJ1, KCNJ11, KCNJ3, KCNJ5, KCNK2, KCNMA1, KCNN1, KCNN2, KCNN3, KCNN4, KDM1A, KDM2A, KDM2B, KDM3A, KDM4A, KDM4B, KDM4C, KDM4D, KDM4E, KDM5A, KDM5B, KDM5C, KDM6B, KDM7A, KDR, KEAP1, KIF11, KIF20A, KISS1R, KIT, KLK1, KLK2, KLK3, KLKB1, KMO, KMT2A, KYNU, LAP3, LARS1, LCK, LCT, LDHA, LDHB, LGALS1, LGALS3, LGALS4, LGALS7, LGALS8, LGALS9, LGMN, LIG1, LIMK1, LIPA, LIPC, LIPE, LIPG, LNPEP, LPAR1, LPAR2, LPAR3, LPAR4, LPAR5, LPAR6, LRRK2, LSS, LTA4H, LTB4R, LYN, MAG, MAGI3, MALT1, MAN1B1, MAN2A1, MAN2B1, MANBA, MAOA, MAOB, MAP2, MAP2K1, MAP2K3, MAP2K7, MAP3K11, MAP3K14, MAP3K19, MAP3K5, MAP3K8, MAP3K9, MAP4K4, MAPK1, MAPK10, MAPK12, MAPK14, MAPK3, MAPK8, MAPK9, MAPKAPK2, MAPT, MARK2, MB, MC1R, MC4R, MC5R, MCHR1, MCL1, MDM2, MDM4, MELK, MET, METAP1, METAP2, MGAM, MGLL, MGMT, MIF, MKNK1, MKNK2, MLNR, MLYCD, MME, MMP1, MMP10, MMP12, MMP13, MMP14, MMP16, MMP2, MMP3, MMP7, MMP8, MMP9, MPEG1, MPG, MPI, MPL, MPO, MST1R, MTAP, MTNR1A, MTNR1B, MTOR, MYC, MYLK, NAAA, NAALAD2, NADK, NAE1, NAMPT, NAT1, NCOR2, NCSTN, NEK1, NEK2, NEK6, NEU2, NEU3, NEU4, NFE2L2, NFKBIA, NGFR, NISCH, NLRP3, NMUR2, NNMT, NOD1, NOD2, NOS1, NOS2, NOS3, NOTUM, NOX1, NOX4, NPC1L1, NPEPPS, NPY5R, NQO1, NQO2, NR1H2, NR1H3, NR1H4, NR1I2, NR1I3, NR3C1, NR3C2, NR4A1, NRAS, NRP1, NT5M, NTRK1, NTRK2, NTRK3, NTSR1, NTSR2, NUAK1, NUDT1, OAT, ODC1, OGA, OGT, OPRD1, OPRK1, OPRM1, OXER1, OXTR, P2RX1, P2RX3, P2RX7, P2RY1, P2RY10, P2RY11, P2RY12, P2RY14, P2RY2, P2RY4, P2RY6, P4HA1, P4HTM, PABPC1, PADI1, PADI2, PADI3, PADI4, PAM, PANK3, PAOX, PARG, PARP1, PARP10, PARP15, PARP2, PARP3, PBK, PBRM1, PCNA, PCSK6, PCSK7, PDCD4, PDE10A, PDE2A, PDE3A, PDE3B, PDE4A, PDE4B, PDE4C, PDE4D, PDE5A, PDE6D, PDE7A, PDE8A, PDE8B, PDE9A, PDF, PDGFRA, PDGFRB, PDK1, PDPK1, PDYN, PEPD, PFKFB3, PFKFB4, PGA5, PGC, PGD, PGF, PGGT1B, PGR, PHF8, PHKG2, PHLPP2, PHOSPHO1, PI4KB, PIK3C2G, PIK3CA, PIK3CB, PIK3CD, PIK3CG, PIK3R1, PIM1, PIM2, PIM3, PIN1, PKM, PKN1, PKN2, PLA2G10, PLA2G1B, PLA2G2A, PLA2G2C, PLA2G2D, PLA2G4A, PLA2G4B, PLA2G5, PLA2G6, PLA2G7, PLAA, PLAT, PLAU, PLAUR, PLCG1, PLCG2, PLEC, PLG, PLK1, PLK3, PLK4, PMM2, PNMT, PNP, POLA1, POLB, POLD1, POLG, POLR1A, PON1, PPARA, PPARD, PPARG, PPIA, PPM1A, PPM1B, PPP1CA, PPP1CC, PPP2CA, PPP2R5A, PPP3CA, PPP5C, PREP, PRF1, PRKAB1, PRKACA, PRKAG1, PRKCA, PRKCB, PRKCD, PRKCE, PRKCG, PRKCH, PRKCQ, PRKCZ, PRKD1, PRKD2, PRKDC, PRKX, PRMT1, PRMT5, PRMT7, PRSS1, PSEN1, PSEN2, PSENEN, PSMB1, PSMB2, PSMB5, PSMB8, PTAFR, PTGDR, PTGDR2, PTGER1, PTGER2, PTGER3, PTGER4, PTGES, PTGFR, PTGIR, PTGIS, PTGS1, PTGS2, PTK2, PTK2B, PTK6, PTP4A3, PTPA, PTPN1, PTPN11, PTPN13, PTPN2, PTPN22, PTPN6, PTPRA, PTPRB, PTPRC, PTPRF, PTPRG, PTPRS, PYGB, PYGL, PYGM, QDPR, QPCT, QTRT1, RAC1, RAD51, RAF1, RAPGEF4, RARA, RARB, RARG, RARS1, RASGRP3, RBP4, RELA, REN, RET, RGS4, RHOA, RIPK2, RIPK3, RNASE1, RNASE2, RNASEH1, RNASEL, RNPEP, ROCK1, ROCK2, RORA, RORB, RORC, RPA1, RPS6KA1, RPS6KA2, RPS6KA3, RPS6KA5, RPS6KB1, RXRA, RXRB, RXRG, S1PR1, S1PR2, S1PR3, S1PR4, S1PR5, SAE1, SCARB1, SCD, SCN10A, SCN2A, SCN3A, SCN4A, SCN5A, SCN8A, SCN9A, SELE, SELP, SERPINA6, SERPINE1, SETD2, SETD7, SETDB1, SF3B3, SFN, SGK1, SHBG, SHH, SI, SIGMAR1, SIRT1, SIRT2, SIRT3, SLC10A2, SLC13A5, SLC15A1, SLC16A1, SLC16A3, SLC18A2, SLC18A3, SLC1A1, SLC1A2, SLC1A3, SLC22A1, SLC22A12, SLC22A2, SLC22A6, SLC27A4, SLC28A2, SLC28A3, SLC29A1, SLC2A1, SLC37A4, SLC47A1, SLC47A2, SLC5A1, SLC5A11, SLC5A2, SLC5A4, SLC5A7, SLC6A1, SLC6A11, SLC6A12, SLC6A13, SLC6A2, SLC6A3, SLC6A4, SLC6A9, SLC7A11, SLC7A5, SLC9A1, SLCO1B1, SLK, SMARCA4, SMS, SMYD2, SNCA, SOAT1, SOAT2, SORT1, SPHK1, SQLE, SRC, SRD5A1, SRD5A2, SREBF2, SRM, SSTR1, SSTR2, SSTR3, SSTR4, SSTR5, ST3GAL1, ST3GAL3, ST6GAL1, STAT1, STAT3, STAT5A, STAT5B, STK16, STK17A, STK26, STK3, STK38L, STK4, STS, SUMO1, SUV39H1, SYK, TAAR1, TACR1, TACR2, TACR3, TAS1R3, TAS2R31, TBXA2R, TBXAS1, TDO2, TDP1, TDP2, TEK, TERT, TGFBR1, TGM1, TGM2, TH, THRA, THRB, TK1, TK2, TKT, TLR2, TLR4, TLR8, TLR9, TNF, TNFRSF10A, TNIK, TNKS, TNKS2, TNNC1, TNNI3, TNNI3K, TNNT2, TOP1, TOP2A, TP53, TPMT, TPO, TREH, TRHR, TRPA1, TRPM2, TRPM8, TRPV1, TRPV3, TRPV4, TSPO, TTK, TTL, TTR, TUBB1, TUBB3, TXK, TYK2, TYMP, TYMS, TYR, TYRO3, UBLCP1, UGCG, UGT2B7, ULK3, UMPS, UPP1, USP7, UTS2R, VARS1, VAV1, VCAM1, VCP, VDR, VEGFA, VHL, WDR5, WEE1, XDH, XIAP, XPNPEP1, XPNPEP2, XPO1, YARS1, YWHAG
